Source: Rummagene, which extracts columns of genes from supplementary tables. Genes are given as human symbols even where the study used another organism, and not in the table's order.

Genes (1439): AAAS, ABCA3, ABCF2, ABHD12, ABHD14A, ABHD14B, ABI3, ABL1, ABLIM3, ABR, ABRAXAS2, ACBD4, ACD, ACOT4, ACTB, ADAMTS4, ADAMTSL4, ADAP1, ADAP2, ADARB2, ADCY4, ADD1, ADGRE3, ADGRG1, ADM, ADPRS, AEBP1, AGAP2, AGAP3, AGPAT1, AGPAT2, AHCY, AHDC1, AIP, AK1, AKNA, ALAS2, ALDOA, ALDOC, ALKBH4, ALKBH7, ALOX12, ALOX15, ALPL, AMIGO1, ANAPC15, ANKRD34A, ANKRD37, ANKRD40, ANKRD9, ANPEP, ANTKMT, AOC1, AOC3, AP1B1, AP2A1, AP2S1, APBB2, APOBEC3B, APOBEC3C, APOBEC3F, AQP3, ARAF, ARAP3, ARF3, ARF5, ARFGAP1, ARHGAP1, ARHGAP33, ARHGAP9, ARHGDIA, ARHGEF11, ARID1A, ARL17A, ARL2, ARL8A, ARPIN, ARPP21, ARRB1, ARSA, ASB6, ASCL2, ASF1B, ASGR1, ASGR2, ASNS, ATF3, ATF5, ATF6B, ATG13, ATG2A, ATG9A, ATP13A1, ATP13A2, ATP1A3, ATP2A3, ATP5F1D, ATP6V0B, ATP6V1F, ATXN2L, ATXN7L2, AURKAIP1, AURKB, B3GAT1, B3GNT7, BACC1, BAD, BAG3, BAG4, BAG6, BAHCC1, BAIAP2, BANF1, BATF2, BATF3, BAZ2A, BBC3, BBS1, BCAM, BCL3, BCL6, BCL9, BCORL1, BEND7, BET1L, BLOC1S3, BOK, BOLA1, BRD3OS, BRD4, BRD8, BTG1, BTG2, BTN2A1, BTN2A2, BTNL3, C10orf105, C11orf68, C12orf57, C15orf62, C19orf47, C1QA, C1QB, C1R, C1orf122, C1orf50, C1orf54, C1orf56, C21orf58, C2CD2L, C5AR1, CA11, CABIN1, CABLES2, CALM3, CALR, CAMK1, CAMTA2, CAP1, CAPN5, CAPNS1, CAPZB, CARD6, CARD9, CARMIL2, CARMIL3, CARNS1, CASTOR2, CASZ1, CBL, CBLN3, CBX6, CC2D1A, CC2D1B, CCAR2, CCDC120, CCDC124, CCDC142, CCDC163, CCDC180, CCDC85B, CCDC85C, CCDC97, CCL5, CCNJL, CCNQ, CCR1, CD14, CD151, CD1E, CD2, CD3E, CD4, CD44, CD7, CD74, CD79A, CD8B, CDA, CDC42EP1, CDC42EP2, CDC42EP4, CDH24, CDIP1, CDK18, CDK2AP2, CDKN1C, CDKN3, CEACAM3, CEACAM6, CEBPD, CENPO, CENPT, CENPX, CEP170B, CERCAM, CFD, CFL1, CHAF1B, CHAMP1, CHCHD5, CHERP, CHKB, CHMP2B, CHP1, CHST2, CHST7, CIAO2B, CIB2, CIC, CISH, CITED4, CIZ1, CKB, CKLF-CMTM1, CLASRP, CLDN23, CLDN5, CLDN7, CLDN9, CLIC3, CLN3, CLPTM1, CLTB, CLU, CMIP, CMTM1, CNBD2, CNGA4, CNN2, CNNM4, CNOT3, CNPPD1, CNPY3, CNTNAP3C, COA3, COASY, COL5A1, COL5A3, COL9A2, COMMD7, COMTD1, CORO2B, COTL1, COX5A, COX5B, CPNE5, CPSF7, CPT1B, CPTP, CRAT, CRIP3, CRTC1, CRTC2, CS, CSF1, CSK, CSNK1A1, CSNK1D, CSNK2B, CST7, CSTPP1, CTCF, CTDSP1, CTDSP2, CTIF, CTSW, CUX1, CXCL1, CXCR2, CXCR3, CYB5R3, CYBA, CYBC1, CYC1, CYP26B1, CYP4F22, DAD1, DAGLA, DAPK3, DAXX, DBF4B, DBNDD1, DDA1, DDIT4, DDR1, DDX39B, DDX51, DEDD, DENND1C, DENND6B, DERL3, DGAT1, DGCR6L, DGKZ, DGUOK, DHRS1, DIPK1B, DLGAP4, DMAC2, DMTN, DMWD, DNAJC30, DNASE2, DNMBP, DNPH1, DOK7, DOT1L, DTX2, DTX3, DUS3L, DUSP2, DUSP23, DUSP8, DVL1, DVL2, DVL3, DYSF, DYTN, E4F1, EBF4, ECSIT, EDC4, EEF1A1, EEIG1, EGFL7, EGR1, EGR3, EIF1, EIF3C, EIF6, ELF4, ELK3, ELOB, EMID1, EMILIN1, ENG, ENSA, EP400, EPHB3, EPHX1, EPN1, EPS15L1, EPS8L2, ERF, ERGIC3, ERP29, ETV6, EVA1B, EVI2B, EXOC3L1, EXOSC4, F11R, FADD, FAM110A, FAM110B, FAM171A1, FAM193B, FAM222B, FAM229A, FAM234A, FAM43A, FAM53A, FAM53C, FASN, FAU, FBLN2, FBRS, FBRSL1, FBXL14, FBXL15, FBXL16, FBXO10, FBXO41, FBXO46, FBXW5, FCER2, FCHSD2, FCMR, FFAR3, FGFBP2, FGFR1, FHDC1, FHOD1, FITM1, FKBP11, FKBP2, FLOT2, FLT3LG, FMNL1, FMNL3, FNDC10, FOLR2, FOLR3, FOSB, FOSL2, FOXJ2, FOXK1, FOXO3B, FOXP3, FOXP4, FOXRED2, FRS3, FTH1, FURIN, FUT7, FXYD5, FXYD6, FXYD7, FYB1, FZD2, G0S2, G6PC3, GAB2, GABARAP, GADD45GIP1, GAL3ST4, GALNS, GAREM2, GARIN1A, GAS2L1, GATA2, GATA3, GATAD2A, GATAD2B, GBA1, GCAT, GCHFR, GDPGP1, GET3, GGA3, GGH, GHRL, GIGYF1, GIPC3, GIT1, GLI4, GLMP, GMIP, GMPPA, GNAI2, GNAO1, GNG2, GNPTG, GORASP2, GP1BA, GPAT2, GPBP1L1, GPHN, GPI, GPLD1, GPR25, GPRC5C, GPRIN1, GPS2, GPSM3, GPX1, GPX3, GRINA, GRN, GSDMD, GSK3A, GTPBP2, GUK1, GYS1, GZMM, H2AC11, H2AC12, H2AC14, H2AC15, H2AC16, H2AC20, H2AC25, H2AC4, H2AJ, H2BC12, H2BC13, H2BC17, H2BC26, H3C1, H3C10, H3C11, H3C12, H3C13, H3C7, H3C8, H4C11, H4C12, HAAO, HBA1, HBA2, HBB, HBD, HBG1, HBG2, HBM, HBQ1, HBZ, HCFC1R1, HDAC10, HDAC2, HEATR9, HES4, HES6, HEY1, HHEX, HIRA, HIVEP3, HLA-G, HLF, HMGA1, HNRNPUL1, HPCAL1, HSF1, HSF4, HSH2D, HSP90B1, HSPB1, HYAL2, ICAM4, ICAM5, ICOSLG, IDS, IER3, IER5L, IFI27L2, IFI6, IFITM3, IGFBP2, IGFLR1, IL18BP, IL23A, IL2RB, IL32, ILK, IMP3, IMPDH1, INTU, IPO4, IRF2, IRF2BP1, ISG15, ISL2, ITGAM, ITM2C, JMJD7, JMJD8, JPH4, JTB, JUN, JUP, KANK2, KANK3, KANSL3, KATNB1, KATNIP, KCNAB3, KCNC4, KCND1, KCNK1, KCNMB1, KCTD21, KDELR1, KDF1, KHSRP, KIAA0930, KIAA1671, KIF21B, KIR2DL1, KIR2DS4, KISS1R, KLC3, KLF1, KLF10, KLHL26, KLHL29, KLHL35, KMT2B, KPNA2, KRT72, KSR1, LAG3, LAGE3, LAIR2, LAMTOR1, LAPTM5, LDLRAP1, LDOC1, LENG8, LENG9, LGALS1, LGALS3BP, LGALS9, LGALS9B, LGALS9C, LGMN, LGR6, LHPP, LIAT1, LILRB1, LILRB3, LILRB4, LIME1, LIMK1, LINGO3, LIPT2, LMNTD2, LMTK3, LOC102724023, LOC122455342, LOC124906010, LRFN3, LRP10, LRRC24, LRRC25, LRRC3, LRRC45, LRRC61, LSM2, LSR, LTA, LTBP3, LY6E, LY6G5B, LY6G5C, LZTS1, LZTS3, MACROD1, MAD2L2, MAFG, MAGED1, MAGEE1, MAGEF1, MAML1, MAP1A, MAP1S, MAP2K3, MAP3K14, MAP3K3, MAP3K9, MAP4K1, MAP4K2, MAP7D1, MAPK7, MAPRE3, MARCHF2, MARCKSL1, MARK2, MARK4, MARVELD1, MAU2, MAZ, MBD3, MBD6, MBLAC1, MBOAT7, MCEMP1, MCRS1, MDC1, MDH2, MECP2, MED12, MED25, MEF2D, MEN1, MEOX1, METAP1D, METRN, METTL16, MEX3D, MGRN1, MICAL1, MICALL1, MICU1, MID1IP1, MIEF2, MIEN1, MIER2, MIIP, MINK1, MIS18A, MKNK2, MLLT1, MLLT6, MMACHC, MMP17, MMP24OS, MMP25, MMP9, MNT, MOB3A, MOK, MON1A, MON1B, MOSPD3, MPG, MPIG6B, MPL, MRC2, MRPL10, MRPL11, MRPL2, MRPL23, MRPL34, MRPL38, MRPL4, MRPL41, MRPL55, MRPS12, MRPS26, MRPS6, MRTFA, MSC, MSN, MT1E, MT1F, MT1X, MT2A, MTA1, MTSS2, MVB12A, MVB12B, MXRA8, MYBPH, MYL4, MYL9, MYPOP, MZT2B, NAA10, NAA38, NAA40, NAA60, NAA80, NAALADL2, NABP2, NAGS, NAP1L1, NAPA, NATD1, NBDY, NBEAL2, NCBP2AS2, NCDN, NCF4, NCKAP5L, NCKIPSD, NCOA5, NCOR2, NDOR1, NDST2, NDUFA2, NDUFAF3, NDUFB7, NECAB2, NECTIN1, NEK8, NELFB, NFAM1, NFATC1, NFIC, NFIX, NHERF2, NHLRC4, NHSL1, NICOL1, NINJ1, NIPSNAP1, NKD1, NKG7, NME3, NME4, NOG, NOL6, NOMO1, NOTCH1, NPIPA1, NPIPB15, NPIPB4, NPIPB5, NPTXR, NR1D1, NR1H2, NR4A1, NRBP1, NRGN, NRM, NRROS, NSG1, NT5M, NUBP2, NUCB1, NUFIP1, NUMB, NUMBL, OCEL1, OGDH, OR2B6, OR2L5, OR56B1, OR6N1, OS9, OST4, OTUB2, OTUD5, OXER1, OXLD1, P2RY13, PACSIN1, PADI2, PAF1, PAK2, PAK4, PANX2, PARP16, PARP3, PARS2, PARVB, PAXX, PCDH17, PCDHGA4, PCED1B, PCK2, PCOLCE, PCSK1N, PDE4A, PDE6G, PDF, PDHX, PDIA3, PDK2, PDLIM7, PDPK1, PDPR, PEAK3, PEAR1, PELP1, PEPD, PER1, PER2, PEX10, PEX14, PF4, PF4V1, PFAS, PFDN1, PFN1, PGLS, PGLYRP1, PHAF1, PHB1, PHC2, PHETA2, PHF2, PHLDA3, PHLDB1, PHOSPHO1, PHPT1, PIAS3, PILRA, PIM2, PIP5K1C, PITPNM1, PITPNM2, PKM, PKN1, PKN3, PLEK, PLEKHF1, PLEKHJ1, PLEKHM1, PLEKHO2, PLK1, PLK3, PLLP, PLPP1, PLPP7, PLPPR2, PML, PNKD, PNPLA2, PNRC1, POLL, POLR2A, POLR2J2, POM121C, POMZP3, PORCN, POU2F2, POU6F1, PPFIA1, PPID, PPP1R11, PPP1R13B, PPP1R13L, PPP1R15A, PPP1R18, PPP1R9B, PPP2R5D, PPP6R1, PPRC1, PRADC1, PRAG1, PRAM1, PRCC, PRDM1, PRKACA, PRKCSH, PRMT2IP, PROB1, PROSER3, PRPF40B, PRR12, PRR13, PRRC2A, PRSS41, PRSS53, PRSS57, PSAP, PSENEN, PSME2, PSMF1, PSRC1, PTCH1, PTCH2, PTCRA, PTGES3, PTK2B, PTPN6, PTPN7, PTRHD1, PVALB, PXDNL, PXK, PXN, PYCARD, PYGM, PYGO2, R3HDM2, RAB11B, RAB15, RAB1B, RAB33A, RAB36, RAB3D, RAB5B, RAB5IF, RAB7A, RAB8A, RABGGTA, RABL2A, RABL2B, RAC2, RAD23A, RAD9A, RAMP1, RAMP3, RARA, RASAL3, RASGRP4, RASL11A, RASSF7, RBM22, RBM42, RCN3, REEP4, RELA, RETN, REX1BD, REXO1, RFX1, RGCC, RGL3, RHBDD2, RHBDF2, RHOBTB2, RHOF, RHOG, RILP, RIMBP2, RIN3, RIOX1, RIPK3, RNASEK, RNF112, RNF122, RNF166, RNF167, RNF181, RNF187, RNF19B, RNF214, RNF26, RNF44, RNH1, RNPEPL1, RORC, RPH3A, RPH3AL, RPL12, RPL29, RPL39, RPL3L, RPL41, RPLP0, RPLP2, RPP25L, RPS2, RPS27, RPS28, RPS5, RPS9, RPSA, RPTOR, RRP1B, RTL5, RTL8C, RTN3, RUNDC1, RUNX3, RWDD2B, S100A10, S100A11, S100A6, SACK1A, SACK1F, SACK1G, SALL2, SAMD1, SAMD14, SAMD4B, SARM1, SAT2, SAXO4, SBK1, SCAF1, SCAMP4, SCAMP5, SCAND1, SCARB1, SCNN1D, SDC3, SDF2L1, SDK2, SDSL, SEC16A, SEC31B, SELENOH, SELENOM, SELENON, SEMA4D, SEMA6C, SEPTIN6, SEPTIN9, SERF2, SERPINA1, SERPINE1, SERPINF1, SERPINF2, SERTAD3, SETD1A, SETD1B, SETDB1, SF1, SF3A1, SF3A2, SF3B2, SF3B4, SF3B5, SFN, SGPP2, SGSH, SGTA, SH2B1, SH2D1B, SH2D2A, SH2D3A, SH3BGRL3, SH3BP1, SH3BP2, SH3PXD2B, SIDT2, SIGLEC12, SIGLEC14, SIN3B, SIPA1L3, SIRPA, SIRPB2, SIRPG, SIRT2, SIRT4, SKAP1, SKAP2, SLC16A13, SLC23A3, SLC24A4, SLC25A23, SLC25A27, SLC25A28, SLC25A45, SLC27A1, SLC28A3, SLC29A1, SLC29A3, SLC2A1, SLC2A5, SLC35A4, SLC35B2, SLC35C1, SLC35E2B, SLC35F6, SLC38A7, SLC41A1, SLC44A2, SLC48A1, SLC50A1, SLC61A1, SLC7A5, SLC7A8, SLC9A1, SLX4, SMAD7, SMAP2, SMARCC2, SMARCD1, SMG9, SMIM5, SMPD1, SMPD4, SMYD5, SNAPC2, SNRNP70, SNRPA, SNRPC, SNTA1, SNX20, SORBS3, SOX12, SOX13, SP110, SP2, SPACA9, SPARC, SPATA2, SPATC1L, SPCS1, SPDYC, SPEG, SPHK1, SPI1, SPMIP1, SPMIP4, SPOCD1, SPRYD3, SPSB2, SPSB3, SRC, SREBF1, SRRT, SRXN1, SSBP3, ST13, ST20-MTHFS, ST6GALNAC4, STAG3, STBD1, STEAP3, STIMATE-MUSTN1, STK11IP, STK40, STPG2, STRAP, STRN4, STXBP2, SUFU, SUGP1, SUMO3, SUSD2, SUSD6, SV2A, SYMPK, SYNGAP1, SYNGR1, SYNGR2, SYNPO, SYNPO2, SYVN1, SZT2, TADA3, TAF10, TAF1C, TAF4, TAF6, TAPBP, TAS1R3, TAX1BP3, TBC1D10A, TBC1D10B, TBC1D13, TBC1D24, TBC1D25, TBCC, TCAP, TCF7, TECR, TEKTIP1, TESK1, TEX261, TFF3, TGFB1, TGFB1I1, TGM1, THAP7, THAP8, THEM5, THEM6, THOC6, TIAL1, TICAM1, TIGD3, TIMM29, TIMM9, TIMP2, TIRAP, TJAP1, TK1, TLE2, TLE5, TLNRD1, TLR9, TM9SF2, TM9SF4, TMC4, TMEM102, TMEM11, TMEM121, TMEM127, TMEM147, TMEM150A, TMEM158, TMEM160, TMEM176B, TMEM179B, TMEM184B, TMEM203, TMEM204, TMEM205, TMEM209, TMEM214, TMEM229B, TMEM231, TMEM256, TMEM53, TMEM63A, TMEM63C, TMEM86B, TMEM94, TMPRSS13, TMPRSS9, TNF, TNFAIP2, TNFAIP3, TNFRSF12A, TNFRSF13C, TNFRSF18, TNFRSF1A, TNFRSF4, TNFSF12, TNIP1, TNRC18, TNS1, TOB2, TOM1L2, TOR2A, TOX, TP53, TP53I11, TP53INP2, TPCN1, TPM2, TPT1, TRABD, TRADD, TRAF3IP2, TRAK1, TRAPPC1, TRIM17, TRIM28, TRIM62, TRIM8, TRIR, TRNP1, TSC2, TSC22D3, TSC22D4, TSEN34, TSHZ1, TSHZ3, TSPAN18, TSPEAR, TSPO, TSPOAP1, TSR3, TTC34, TTC9, TTLL4, TTYH2, TTYH3, TUBB2B, TUBB4B, TUSC1, TXN2, U2AF1L4, UBA52, UBALD1, UBAP1L, UBE2M, UBE2O, UBE2S, UBE2T, UBE2Z, UBOX5, UBQLN4, UBXN11, UCN, UCP2, ULK1, UNC93B1, UPK3A, UPK3B, UQCC3, UQCRC1, URM1, USE1, USP11, USP18, VAMP2, VAMP5, VAT1, VDR, VEGFB, VMO1, VPREB3, VPS37C, VPS51, VWA7, VWCE, VWF, WAS, WASF2, WASF3, WASHC2C, WBP11, WBP2, WDR13, WDR18, WDR44, WDR62, WFS1, WIPF1, WIPF2, WIZ, XCL1, XCL2, XKR8, XPNPEP2, XRCC1, YIPF3, YPEL3, YPEL4, YWHAE, YWHAH, YY2, ZBED6, ZBTB7A, ZC3H18, ZC3H4, ZC3H7B, ZCCHC8, ZDHHC11, ZDHHC15, ZFP3, ZFP36, ZFP36L1, ZFP41, ZFP92, ZFPL1, ZHX2, ZMYND15, ZNF142, ZNF335, ZNF341, ZNF358, ZNF395, ZNF414, ZNF428, ZNF467, ZNF469, ZNF496, ZNF512B, ZNF526, ZNF575, ZNF580, ZNF581, ZNF592, ZNF593, ZNF618, ZNF683, ZNF687, ZNF775, ZNF777, ZNF784, ZNF827, ZNF83, ZNF835, ZNF837, ZNF865, ZNHIT2, ZSWIM5, ZYX
Column: 41598_2020_62801_MOESM6_ESM.xlsx-Hgb_counts_included-GeneId
Caption: 1. We found 2,138 genes measured at significantly different levels between methods (Supplementary Table **S5**)  Supplementary Table S5

Genes (1452): AAAS, ABCA3, ABCF2, ABHD12, ABHD14A, ABHD14B, ABI3, ABL1, ABLIM3, ABR, ABRAXAS2, ACBD4, ACD, ACOT4, ACTB, ACTL10, ADAMTS4, ADAMTSL4, ADAP1, ADAP2, ADARB2, ADCY4, ADD1, ADGRE3, ADGRG1, ADM, ADPRS, AEBP1, AGAP2, AGAP3, AGPAT1, AGPAT2, AHCY, AHDC1, AIP, AK1, AKNA, ALAS2, ALDOA, ALDOC, ALKBH4, ALKBH7, ALOX12, ALOX15, ALPL, AMIGO1, ANAPC15, ANKRD34A, ANKRD37, ANKRD40, ANKRD9, ANPEP, ANTKMT, AOC1, AOC3, AP1B1, AP2A1, AP2S1, APBB2, APOBEC3B, APOBEC3C, APOBEC3F, AQP3, ARAF, ARAP3, ARF3, ARF5, ARFGAP1, ARHGAP1, ARHGAP33, ARHGAP9, ARHGDIA, ARHGEF11, ARID1A, ARL17A, ARL2, ARL8A, ARPIN, ARPP21, ARRB1, ARSA, ASB6, ASCL2, ASF1B, ASGR1, ASGR2, ASNS, ATF3, ATF5, ATF6B, ATG13, ATG2A, ATG9A, ATP13A1, ATP13A2, ATP1A3, ATP2A3, ATP5F1D, ATP6V0B, ATP6V1F, ATXN2L, ATXN7L2, AURKAIP1, AURKB, B3GAT1, B3GNT7, BACC1, BAD, BAG3, BAG4, BAG6, BAHCC1, BAIAP2, BANF1, BATF2, BATF3, BAZ2A, BBC3, BBS1, BCAM, BCL3, BCL6, BCL9, BCORL1, BEND7, BET1L, BLOC1S3, BOK, BOLA1, BRD3OS, BRD4, BRD8, BTG1, BTG2, BTN2A1, BTN2A2, BTNL3, C10orf105, C11orf68, C12orf57, C15orf62, C19orf47, C1QA, C1QB, C1R, C1orf122, C1orf50, C1orf54, C1orf56, C21orf58, C2CD2L, C5AR1, CA11, CABIN1, CABLES2, CALM3, CALR, CAMK1, CAMTA2, CAP1, CAPN5, CAPNS1, CAPZB, CARD6, CARD9, CARMIL2, CARMIL3, CARNS1, CASTOR2, CASZ1, CBL, CBLN3, CBX6, CC2D1A, CC2D1B, CCAR2, CCDC120, CCDC124, CCDC142, CCDC163, CCDC180, CCDC85B, CCDC85C, CCDC97, CCL5, CCNJL, CCNQ, CCR1, CD14, CD151, CD1E, CD2, CD3E, CD4, CD44, CD7, CD74, CD79A, CD8B, CDA, CDC42EP1, CDC42EP2, CDC42EP4, CDH24, CDIP1, CDK18, CDK2AP2, CDKN1C, CDKN3, CEACAM3, CEACAM6, CEBPD, CENPO, CENPT, CENPX, CEP170B, CERCAM, CFD, CFL1, CHAF1B, CHAMP1, CHCHD5, CHERP, CHKB, CHMP2B, CHP1, CHST2, CHST7, CIAO2B, CIB2, CIC, CISH, CITED4, CIZ1, CKB, CKLF-CMTM1, CLASRP, CLDN23, CLDN5, CLDN7, CLDN9, CLIC3, CLN3, CLPTM1, CLTB, CLU, CMIP, CMTM1, CNBD2, CNGA4, CNN2, CNNM4, CNOT3, CNPPD1, CNPY3, COA3, COASY, COL5A1, COL5A3, COL9A2, COMMD7, COMTD1, CORO2B, COTL1, COX5A, COX5B, CPNE5, CPSF7, CPT1B, CPTP, CRAT, CRIP3, CRTC1, CRTC2, CS, CSF1, CSK, CSNK1A1, CSNK1D, CSNK2B, CST7, CSTPP1, CTCF, CTDSP1, CTDSP2, CTIF, CTSW, CUX1, CXCL1, CXCR2, CXCR3, CYB561D2, CYB5R3, CYBA, CYBC1, CYC1, CYP26B1, CYP4F22, DAD1, DAGLA, DAPK3, DAXX, DBF4B, DBNDD1, DDA1, DDIT4, DDR1, DDX39B, DDX51, DEDD, DENND1C, DENND6B, DERL3, DGAT1, DGCR6L, DGKZ, DGUOK, DHRS1, DIPK1B, DLGAP4, DMAC2, DMTN, DMWD, DNAJC30, DNASE2, DNMBP, DNPH1, DOK7, DOT1L, DTX2, DTX3, DUS3L, DUSP2, DUSP23, DUSP8, DVL1, DVL2, DVL3, DYSF, DYTN, E4F1, EBF4, ECSIT, EDC4, EEF1A1, EEIG1, EGFL7, EGR1, EGR3, EIF1, EIF3C, EIF6, ELF4, ELK3, ELOB, EMID1, EMILIN1, ENG, ENSA, EP400, EPHB3, EPHX1, EPN1, EPS15L1, EPS8L2, ERF, ERGIC3, ERP29, ETV6, EVA1B, EVI2B, EXOC3L1, EXOSC4, F11R, FADD, FAM110A, FAM110B, FAM171A1, FAM193B, FAM222B, FAM229A, FAM234A, FAM43A, FAM53A, FAM53C, FASN, FAU, FBLN2, FBRS, FBRSL1, FBXL14, FBXL15, FBXL16, FBXO10, FBXO41, FBXO46, FBXW5, FCER2, FCHSD2, FCMR, FFAR3, FGFBP2, FGFR1, FHDC1, FHOD1, FITM1, FKBP11, FKBP2, FLOT2, FLT3LG, FMNL1, FMNL3, FNDC10, FOLR2, FOLR3, FOSB, FOSL2, FOXJ2, FOXK1, FOXO3B, FOXP3, FOXP4, FOXRED2, FRS3, FTH1, FURIN, FUT7, FXYD5, FXYD6, FXYD7, FYB1, FZD2, G0S2, G6PC3, GAB2, GABARAP, GADD45GIP1, GAL3ST4, GALNS, GAREM2, GARIN1A, GAS2L1, GATA2, GATA3, GATAD2A, GATAD2B, GBA1, GCAT, GCHFR, GDPGP1, GET3, GGA3, GGH, GHRL, GIGYF1, GIPC3, GIT1, GLI4, GLMP, GMIP, GMPPA, GNAI2, GNAO1, GNG2, GNPTG, GORASP2, GP1BA, GPAT2, GPBP1L1, GPHN, GPI, GPLD1, GPR25, GPRC5C, GPRIN1, GPS2, GPSM3, GPX1, GPX3, GRINA, GRN, GSDMD, GSK3A, GTPBP2, GUK1, GYS1, GZMM, H2AC11, H2AC12, H2AC14, H2AC15, H2AC16, H2AC20, H2AC25, H2AC4, H2AJ, H2BC12, H2BC13, H2BC17, H2BC26, H3C1, H3C10, H3C11, H3C12, H3C13, H3C2, H3C3, H3C7, H3C8, H4C11, H4C12, HAAO, HBA1, HBA2, HBB, HBD, HBG1, HBG2, HBM, HBQ1, HBZ, HCFC1R1, HDAC10, HDAC2, HEATR9, HES4, HES6, HEY1, HHEX, HIRA, HIVEP3, HLA-G, HLF, HMGA1, HNRNPUL1, HPCAL1, HSF1, HSF4, HSH2D, HSP90B1, HSPB1, HYAL2, ICAM4, ICAM5, ICOSLG, IDS, IER3, IER5L, IFI27L2, IFI6, IFITM3, IGFBP2, IGFLR1, IL18BP, IL23A, IL2RB, IL32, ILK, IMP3, IMPDH1, INTU, IPO4, IRF2, IRF2BP1, ISG15, ISL2, ITGAM, ITM2C, JMJD7, JMJD8, JPH4, JTB, JUN, JUP, KANK2, KANK3, KANSL3, KATNB1, KATNIP, KCNAB3, KCNC4, KCND1, KCNK1, KCNMB1, KCTD21, KDELR1, KDF1, KHSRP, KIAA0930, KIAA1671, KIF21B, KIR2DL1, KIR2DS4, KISS1R, KLC3, KLF1, KLF10, KLHL26, KLHL29, KLHL35, KMT2B, KPNA2, KRT72, KSR1, LAG3, LAGE3, LAIR2, LAMTOR1, LAPTM5, LDLRAP1, LDOC1, LENG8, LENG9, LGALS1, LGALS3BP, LGALS9, LGALS9B, LGALS9C, LGMN, LGR6, LHPP, LIAT1, LILRB1, LILRB3, LILRB4, LIME1, LIMK1, LINGO3, LIPT2, LMNTD2, LMTK3, LRFN3, LRP10, LRRC24, LRRC25, LRRC3, LRRC45, LRRC61, LSM2, LSR, LTA, LTBP3, LY6E, LY6G5B, LY6G5C, LZTS1, LZTS3, MACROD1, MAD2L2, MAFG, MAGED1, MAGEE1, MAGEF1, MAML1, MAP1A, MAP1S, MAP2K3, MAP3K14, MAP3K3, MAP3K9, MAP4K1, MAP4K2, MAP7D1, MAPK7, MAPRE3, MARCHF2, MARCKSL1, MARK2, MARK4, MARVELD1, MAU2, MAZ, MBD3, MBD6, MBLAC1, MBOAT7, MCEMP1, MCRS1, MDC1, MDH2, MECP2, MED12, MED25, MEF2D, MEN1, MEOX1, METAP1D, METRN, METTL16, MEX3D, MGRN1, MICAL1, MICAL2, MICALL1, MICU1, MID1IP1, MIEF2, MIEN1, MIER2, MIIP, MINK1, MIS18A, MKNK2, MLLT1, MLLT6, MMACHC, MMP17, MMP24OS, MMP25, MMP9, MNT, MOB3A, MOK, MON1A, MON1B, MOSPD3, MPG, MPIG6B, MPL, MRC2, MRPL10, MRPL11, MRPL2, MRPL23, MRPL34, MRPL38, MRPL4, MRPL41, MRPL55, MRPS12, MRPS26, MRPS6, MRTFA, MSC, MSN, MT-ATP6, MT-ATP8, MT-CO3, MT-ND2, MT-ND3, MT-ND4, MT-ND4L, MT-ND5, MT-ND6, MT1E, MT1F, MT1X, MT2A, MTA1, MTSS2, MVB12A, MVB12B, MXRA8, MYBPH, MYL4, MYL9, MYPOP, MZT2B, NAA10, NAA38, NAA40, NAA60, NAALADL2, NABP2, NAGS, NAP1L1, NAPA, NATD1, NBDY, NBEAL2, NCBP2AS2, NCDN, NCF4, NCKAP5L, NCKIPSD, NCOA5, NCOR2, NDOR1, NDST2, NDUFA2, NDUFAF3, NDUFB7, NECAB2, NECTIN1, NEK8, NELFB, NFAM1, NFATC1, NFIC, NFIX, NHERF2, NHLRC4, NHSL1, NICOL1, NINJ1, NIPSNAP1, NKD1, NKG7, NME3, NME4, NOG, NOL6, NOMO1, NOTCH1, NPIPA1, NPIPB15, NPIPB3, NPIPB4, NPIPB5, NPTXR, NR1D1, NR1H2, NR4A1, NRBP1, NRGN, NRM, NRROS, NSG1, NT5M, NUBP2, NUCB1, NUFIP1, NUMB, NUMBL, OCEL1, OGDH, OR2B6, OR2L5, OR56B1, OR6N1, OS9, OST4, OTUB2, OTUD5, OXER1, OXLD1, P2RY13, PACSIN1, PADI2, PAF1, PAK2, PAK4, PANX2, PARP16, PARP3, PARS2, PARVB, PAXX, PCDH17, PCDHGA4, PCED1B, PCK2, PCOLCE, PCSK1N, PDE4A, PDE6G, PDF, PDHX, PDIA3, PDK2, PDLIM7, PDPK1, PDPR, PEAK3, PEAR1, PELP1, PEPD, PER1, PER2, PEX10, PEX14, PF4, PF4V1, PFAS, PFDN1, PFN1, PGLS, PGLYRP1, PHAF1, PHB1, PHC2, PHETA2, PHF2, PHLDA3, PHLDB1, PHOSPHO1, PHPT1, PIAS3, PILRA, PIM2, PIP5K1C, PITPNM1, PITPNM2, PKM, PKN1, PKN3, PLEK, PLEKHF1, PLEKHJ1, PLEKHM1, PLEKHO2, PLK1, PLK3, PLLP, PLPP1, PLPP7, PLPPR2, PML, PNKD, PNPLA2, PNRC1, POLL, POLR2A, POLR2J2, POM121C, POMZP3, PORCN, POU2F2, POU6F1, PPFIA1, PPID, PPP1R11, PPP1R13B, PPP1R13L, PPP1R15A, PPP1R18, PPP1R9B, PPP2R5D, PPP6R1, PPRC1, PRADC1, PRAG1, PRAM1, PRCC, PRDM1, PRKACA, PRKCSH, PRMT2IP, PROB1, PROSER3, PRPF40B, PRR12, PRR13, PRRC2A, PRRC2B, PRSS41, PRSS53, PRSS57, PSAP, PSENEN, PSME2, PSMF1, PSRC1, PTCH1, PTCH2, PTCRA, PTGES3, PTK2B, PTPN6, PTPN7, PTRHD1, PVALB, PXDNL, PXK, PXN, PYCARD, PYGM, PYGO2, R3HDM2, RAB11B, RAB15, RAB1B, RAB33A, RAB36, RAB3D, RAB5B, RAB5IF, RAB7A, RAB8A, RABGGTA, RABL2A, RABL2B, RAC2, RAD23A, RAD9A, RAMP1, RAMP3, RARA, RASAL3, RASGRP4, RASL11A, RASSF7, RBM22, RBM42, RCN3, REEP4, RELA, RETN, REX1BD, REXO1, RFX1, RGCC, RGL3, RHBDD2, RHBDF2, RHOBTB2, RHOF, RHOG, RILP, RIMBP2, RIN3, RIOX1, RIPK3, RNASEK, RNF112, RNF122, RNF166, RNF167, RNF181, RNF187, RNF19B, RNF214, RNF26, RNF44, RNH1, RNPEPL1, RORC, RPH3A, RPH3AL, RPL12, RPL29, RPL39, RPL3L, RPL41, RPLP0, RPLP2, RPP25L, RPS2, RPS27, RPS28, RPS5, RPS9, RPSA, RPTOR, RRP1B, RTL5, RTL8C, RTN3, RUNDC1, RUNX3, RWDD2B, S100A10, S100A11, S100A6, SACK1A, SACK1F, SACK1G, SALL2, SAMD1, SAMD14, SAMD4B, SARM1, SAT2, SAXO4, SBK1, SCAF1, SCAMP4, SCAMP5, SCAND1, SCARB1, SCNM1, SCNN1D, SCO2, SDC3, SDF2L1, SDK2, SDSL, SEC16A, SEC31B, SELENOH, SELENOM, SELENON, SEMA4D, SEMA6C, SEPTIN6, SEPTIN9, SERF2, SERPINA1, SERPINE1, SERPINF1, SERPINF2, SERTAD3, SETD1A, SETD1B, SETDB1, SF1, SF3A1, SF3A2, SF3B2, SF3B4, SF3B5, SFN, SGPP2, SGSH, SGTA, SH2B1, SH2D1B, SH2D2A, SH2D3A, SH3BGRL3, SH3BP1, SH3BP2, SH3PXD2B, SIDT2, SIGLEC12, SIGLEC14, SIGLEC5, SIN3B, SIPA1L3, SIRPA, SIRPB2, SIRPG, SIRT2, SIRT4, SKAP1, SKAP2, SLC16A13, SLC23A3, SLC24A4, SLC25A23, SLC25A27, SLC25A28, SLC25A45, SLC27A1, SLC28A3, SLC29A1, SLC29A3, SLC2A1, SLC2A5, SLC35A4, SLC35B2, SLC35C1, SLC35E2B, SLC35F6, SLC38A7, SLC41A1, SLC44A2, SLC48A1, SLC50A1, SLC61A1, SLC7A5, SLC7A8, SLC9A1, SLX4, SMAD7, SMAP2, SMARCC2, SMARCD1, SMG9, SMIM5, SMPD1, SMPD4, SMYD5, SNAPC2, SNRNP70, SNRPA, SNRPC, SNTA1, SNX20, SORBS3, SOX12, SOX13, SP110, SP2, SPACA9, SPARC, SPATA2, SPATC1L, SPCS1, SPDYC, SPEG, SPHK1, SPI1, SPMIP4, SPOCD1, SPRYD3, SPSB2, SPSB3, SRC, SREBF1, SRRT, SRXN1, SSBP3, ST13, ST20-MTHFS, ST6GALNAC4, STAG3, STBD1, STEAP3, STIMATE-MUSTN1, STK11IP, STK40, STPG2, STRAP, STRN4, STXBP2, SUFU, SUGP1, SUMO3, SUSD2, SUSD6, SV2A, SYMPK, SYNGAP1, SYNGR1, SYNGR2, SYNPO, SYNPO2, SYVN1, SZT2, TADA3, TAF10, TAF1C, TAF4, TAF6, TAPBP, TAS1R3, TAX1BP3, TBC1D10A, TBC1D10B, TBC1D13, TBC1D24, TBC1D25, TBCC, TCAP, TCF7, TECR, TEKTIP1, TESK1, TEX261, TFF3, TGFB1, TGFB1I1, TGM1, THAP7, THAP8, THEM5, THEM6, THOC6, TIAL1, TICAM1, TIGD3, TIMM29, TIMM9, TIMP2, TIRAP, TJAP1, TK1, TLE2, TLE5, TLNRD1, TLR9, TM9SF2, TM9SF4, TMC4, TMEM102, TMEM11, TMEM121, TMEM127, TMEM147, TMEM150A, TMEM158, TMEM160, TMEM176B, TMEM179B, TMEM184B, TMEM203, TMEM204, TMEM205, TMEM209, TMEM214, TMEM229B, TMEM231, TMEM256, TMEM53, TMEM63A, TMEM63C, TMEM86B, TMEM94, TMPRSS13, TMPRSS9, TNF, TNFAIP2, TNFAIP3, TNFRSF12A, TNFRSF13C, TNFRSF18, TNFRSF1A, TNFRSF4, TNFSF12, TNIP1, TNRC18, TNS1, TOB2, TOM1L2, TOR2A, TOX, TP53, TP53I11, TP53INP2, TPCN1, TPM2, TPT1, TRABD, TRADD, TRAF3IP2, TRAK1, TRAPPC1, TRIM17, TRIM28, TRIM62, TRIM8, TRIR, TRNP1, TSC2, TSC22D3, TSC22D4, TSEN34, TSHZ1, TSHZ3, TSPAN18, TSPEAR, TSPO, TSPOAP1, TSR3, TTC34, TTC9, TTLL4, TTYH2, TTYH3, TUBB2B, TUBB4B, TUSC1, TXN2, U2AF1L4, UBA52, UBALD1, UBAP1L, UBE2M, UBE2O, UBE2S, UBE2T, UBE2Z, UBOX5, UBQLN4, UBXN11, UCN, UCP2, ULK1, UNC93B1, UPK3A, UPK3B, UQCC3, UQCRC1, URM1, USE1, USP11, USP18, VAMP2, VAMP5, VAT1, VDR, VEGFB, VMO1, VPREB3, VPS37C, VPS51, VWA7, VWCE, VWF, WAS, WASF2, WASF3, WASHC2C, WBP11, WBP2, WDR13, WDR18, WDR44, WDR62, WFS1, WIPF1, WIPF2, WIZ, XCL1, XCL2, XKR8, XPNPEP2, XRCC1, YIPF3, YPEL3, YPEL4, YWHAE, YWHAH, YY2, ZBED6, ZBTB7A, ZC3H18, ZC3H4, ZC3H7B, ZCCHC8, ZDHHC11, ZDHHC15, ZFP3, ZFP36, ZFP36L1, ZFP41, ZFP92, ZFPL1, ZHX2, ZMYND15, ZNF142, ZNF335, ZNF341, ZNF358, ZNF395, ZNF414, ZNF428, ZNF467, ZNF469, ZNF496, ZNF512B, ZNF526, ZNF575, ZNF580, ZNF581, ZNF592, ZNF593, ZNF618, ZNF683, ZNF687, ZNF775, ZNF777, ZNF784, ZNF827, ZNF83, ZNF835, ZNF837, ZNF865, ZNHIT2, ZSWIM5, ZYX
Column: 41598_2020_62801_MOESM6_ESM.xlsx-Hgb_counts_included-GeneName
Caption: 1. We found 2,138 genes measured at significantly different levels between methods (Supplementary Table **S5**)  Supplementary Table S5

Genes (10): HBA1, HBA2, HBB, HBD, HBE1, HBG1, HBG2, HBM, HBQ1, HBZ
Column: 41598_2020_62801_MOESM2_ESM.docx-0-Ensemble_ID; 41598_2020_62801_MOESM2_ESM.docx-0-Gene_name
Caption: (r91) were utilized, specifically ten protein-coding hemoglobin subunit genes and two pseudogenes (Supplementary Table **S1**)  Supplementary Table S1

Paper: PMC7156519 (part 5 of 5)
